Paper: PMC13765856
Source: Rummagene, which extracts columns of genes from supplementary tables. Genes are given as human symbols even where the study used another organism, and not in the table's order.

Column: v1.xml-Table_8-Unnamed_0
Genes (6): BAG6, C6orf47, CLIC1, GPANK1, MSH5, PRB3
